Paper: PMC8254856
Gene lists read by software from the paper's tables and supplementary files (Rummagene). Names were converted to human gene symbols, whatever the organism studied; row order is not kept.

Column: 11628_2021_450_MOESM1_ESM.docx-0-ITEM
Caption: Supplementary file1 (DOCX 43 kb)
Genes (15): CTDSP2 CTDSPL DNAJC7 DTD1 DTD2 MR1 MUCL3 STAG1 STAG2 STAG3 TAAR1 TAAR6 TAAR8 TAAR9 TTC1

Column: 11628_2021_450_MOESM1_ESM.docx-6-CODE
Caption: Supplementary file1 (DOCX 43 kb)
Genes (8): DNAJC7 F2 MUCL3 PSORS1C2 SP3 STAG3 TAAR9 TTC1
